Paper: PMC12401269
Gene lists read by software from the paper's tables and supplementary files (Rummagene). Names were converted to human gene symbols, whatever the organism studied; row order is not kept.

Column: medi-104-e43992.nxml-Table_2-Gene
Genes (5): EIF1AX, NRAS, PDGFRB, TERT, TP53
